Paper: PMC3111029
Gene lists read by software from the paper's tables and supplementary files (Rummagene). Names were converted to human gene symbols, whatever the organism studied; row order is not kept.

Column: v1.xml-Table_4_1-Unnamed_0
Genes (5): CD44, CTLA4, SELL, CD69, TNFRSF18
